Source: Rummagene, which extracts columns of genes from supplementary tables. Genes are given as human symbols even where the study used another organism, and not in the table's order.

Genes (13): BAX, IFI35, IFI6, IFITM1, IFITM2, IFITM3, ISG15, JAK2, MX1, PSMB8, RELA, STAT1, TAP1
Column: jciinsight-7-159566-s208.xlsx-Myeloid_cells-Unnamed_13
Caption: Supplemental table 5

Genes (36): AKT1, CD226, CDC42, CFL1, FCER1G, HLA-A, HLA-B, HRAS, HSPA5, HSPA9, IL18RAP, IRAK4, JAK2, JAK3, KRAS, LILRB1, LIMK1, MAP2K2, MAP3K13, MAP3K3, MAPK1, MICB, MYD88, PTPN6, PXN, RAC2, RELA, ROCK1, RRAS, RRAS2, SOS2, TNFSF10, TYROBP, ULBP2, VAV1, WAS
Column: jciinsight-7-159566-s208.xlsx-Myeloid_cells-Unnamed_17; jciinsight-7-159566-s208.xlsx-T_cells-Unnamed_33
Caption: Supplemental table 5

Genes (35): AKT1, ARAF, ARRB2, BAX, CCND1, CCND3, CDC42, CYBB, EIF4EBP1, FLT1, GNAI2, GNB1, GNB2, GNB4, GNG2, HRAS, IQGAP1, IRAK4, ITGAM, ITGB2, KRAS, LIMK1, MAP2K2, MAPK1, MMP9, NFKBIB, PLCB2, RAB11FIP2, RAC2, RELA, RHOA, RHOG, ROCK1, RRAS, RRAS2
Column: jciinsight-7-159566-s208.xlsx-Myeloid_cells-Unnamed_21
Caption: Supplemental table 5

Genes (26): BMP6, CSF2RB, FGFR3, FLT1, HRAS, IL18RAP, IL1R2, IL21R, IL2RG, IL3RA, IL6R, IL7R, JAK2, KRAS, MAP2K2, MAP3K20, MAP3K21, MAPK1, NDUFA13, NTRK2, PIM1, PTPN6, RRAS, RRAS2, STAT3, TGFB1
Column: jciinsight-7-159566-s208.xlsx-Myeloid_cells-Unnamed_25
Caption: Supplemental table 5

Genes (12): HLA-A, HLA-B, HLA-DMA, HLA-DPB1, HLA-DRA, MR1, NLRC5, PSMB8, PSMB9, TAP1, TAP2, TAPBP
Column: jciinsight-7-159566-s208.xlsx-Myeloid_cells-Unnamed_29
Caption: Supplemental table 5

Genes (18): ACTB, CCR7, CD209, CD226, CD28, CSF2RB, HLA-A, HLA-B, HLA-DRA, ICAM3, IL2RG, IL3RA, LTB, LTBR, MICB, RELA, TNFSF10, TYROBP
Column: jciinsight-7-159566-s208.xlsx-Myeloid_cells-Unnamed_33
Caption: Supplemental table 5

Genes (18): ADCY4, ADCY7, ADCY9, GNAI2, GNAQ, GNB1, GNB2, GNB4, GNG2, IL1RAP, IRAK4, MAP2K7, MAPK1, MYD88, NFKBIB, PRKACA, PRKAR2B, RELA
Column: jciinsight-7-159566-s208.xlsx-Myeloid_cells-Unnamed_37
Caption: Supplemental table 5

Genes (39): AKT1, ANAPC11, ARAF, CAPN1, CAPNS1, CCND1, CDKN2B, E2F1, E2F4, E2F7, EED, EIF4EBP1, ELF2, EP400, GADD45G, HRAS, ING1, IRF3, KRAS, MAP2K2, MAP2K7, MAPK1, MAPKAPK3, PARP1, PDHX, PHF19, PML, PPP2R5B, PPP2R5C, PTPA, RPS6KA4, RRAS, RRAS2, SMAD4, SMAD5, SOD2, SQSTM1, STING1, TGFB1
Column: jciinsight-7-159566-s208.xlsx-Myeloid_cells-Unnamed_41
Caption: Supplemental table 5

Genes (28): AKT1, ARAF, AZI2, BCL10, BMP4, CSNK2B, FCER1G, FGFR3, FLT1, HDAC2, HRAS, IL1R2, IRAK4, KRAS, LTBR, MAP2K7, MAP3K3, MYD88, NFKBIB, NTRK2, PRKACA, RELA, RELB, RRAS, RRAS2, TDP2, TLR8, TNFSF13B
Column: jciinsight-7-159566-s208.xlsx-Myeloid_cells-Unnamed_45
Caption: Supplemental table 5

Genes (17): AKT1, AP1M1, AP1S1, AP2B1, CD28, CLTA, CLTB, CLTC, FCER1G, HLA-A, HLA-B, JAK2, PPP2R5B, PPP2R5C, PTPA, PTPN6, TRAT1
Column: jciinsight-7-159566-s208.xlsx-Myeloid_cells-Unnamed_49
Caption: Supplemental table 5

Genes (38): ANAPC11, BAP1, DNAJC5, ELOB, ELOC, HLA-A, HLA-B, HSPA5, HSPA9, NEDD4L, PSMA2, PSMA4, PSMB10, PSMB3, PSMB8, PSMB9, PSMC3, PSMD13, PSMD2, PSMD3, PSMD8, PSMD9, RPS27A, SKP2, TAP1, TAP2, UBA1, UBB, UBE2G2, UBE2H, UBE2J1, UBE2M, UBE3B, USP25, USP38, USP48, USP5, USP7
Column: jciinsight-7-159566-s208.xlsx-Myeloid_cells-Unnamed_53
Caption: Supplemental table 5

Genes (14): BLNK, HRAS, IL21R, IL2RG, IL7R, IRS2, JAK2, JAK3, KRAS, MAPK1, RRAS, RRAS2, STAT1, STAT3
Column: jciinsight-7-159566-s208.xlsx-Myeloid_cells-Unnamed_57
Caption: Supplemental table 5

Genes (26): ADCY4, ADCY7, ADCY9, AKT1, CD4, CDC42, ELK1, GNAI2, GNAQ, GNB1, GNB2, GNB4, GNG2, HRAS, KRAS, MAP2K2, MAPK1, MYL6B, PLCB2, PXN, RAC2, RHOA, RHOG, ROCK1, RRAS, RRAS2
Column: jciinsight-7-159566-s208.xlsx-Myeloid_cells-Unnamed_61
Caption: Supplemental table 5

Genes (15): AKT1, GNAQ, HRAS, JAK2, JAK3, KRAS, MAP2K2, MAPK1, PTPN6, RELA, RRAS, RRAS2, SOS2, STAT1, STAT3
Column: jciinsight-7-159566-s208.xlsx-Myeloid_cells-Unnamed_65
Caption: Supplemental table 5

Genes (14): BCL6, CD28, FCER1G, HLA-A, HLA-B, HLA-DMA, HLA-DRA, ICOSLG, IL21R, IL2RG, IL6R, STAT1, STAT3, TGFB1
Column: jciinsight-7-159566-s208.xlsx-Myeloid_cells-Unnamed_69
Caption: Supplemental table 5

Genes (19): AKT1, CSNK2B, ELK1, HRAS, IL18RAP, IL1R2, IL1RAP, IL6R, JAK2, KRAS, MAP2K2, MAP2K7, MAPK1, NFKBIB, RELA, RRAS, RRAS2, SOS2, STAT3
Column: jciinsight-7-159566-s208.xlsx-Myeloid_cells-Unnamed_73
Caption: Supplemental table 5

Genes (14): BMP4, CDC42, HRAS, IRF7, KRAS, MAP2K2, MAP4K1, MAPK1, RRAS, RRAS2, SMAD4, SMAD5, SOS2, TGFB1
Column: jciinsight-7-159566-s208.xlsx-Myeloid_cells-Unnamed_77
Caption: Supplemental table 5

Genes (13): BATF, CCR6, FCER1G, HIF1A, IL21R, IL6R, IRAK4, JAK2, JAK3, MYD88, RELA, RUNX1, STAT3
Column: jciinsight-7-159566-s208.xlsx-Myeloid_cells-Unnamed_81
Caption: Supplemental table 5

Genes (33): AKT3, ANAPC7, CAPN10, CAPNS1, CAT, CDC25B, CDK1, CDK2, CDKN2A, CEBPB, CHP1, DMTF1, GADD45A, IL6, MAP2K1, MAP2K2, MAP2K7, MAPKAPK3, MAPKAPK5, NFATC1, NFKB1, PDHB, PDHX, PML, PPP2CB, PPP2R1B, PPP2R5C, PPP2R5D, PTEN, TGFB1, TGFBR1, YPEL3, ZFP36L1
Column: jciinsight-7-159566-s208.xlsx-T_cells-Unnamed_5
Caption: Supplemental table 5

Genes (9): BAX, IFI35, IFI6, IFITM1, IFITM2, IFNG, IRF1, ISG15, STAT1
Column: jciinsight-7-159566-s208.xlsx-T_cells-Unnamed_9
Caption: Supplemental table 5

Genes (23): AKT3, BAX, CCND3, CDC42, CSTB, GNAI2, GNG2, GNG7, IQGAP1, IRAK4, LASP1, MAP2K1, MAP2K2, MYL12B, NCF1, NFKB1, PGF, PRKD3, RAC2, RAC3, RHOF, RHOG, RHOQ
Column: jciinsight-7-159566-s208.xlsx-T_cells-Unnamed_13
Caption: Supplemental table 5

Genes (28): B2M, BAG1, CDC20, CUL2, DNAJC3, DNAJC30, DNAJC7, FBXW7, HSCB, HSPA8, IFNG, PSMA1, PSMB10, PSMB2, PSMB7, PSMB9, PSMD5, PSME2, TAP2, UBA1, UBA52, UBE2J1, UBE2L6, UBE2N, UBE2S, UBE2T, UBE2V2, USP9X
Column: jciinsight-7-159566-s208.xlsx-T_cells-Unnamed_17
Caption: Supplemental table 5

Genes (28): AGTRAP, ATP5F1B, ATP5F1E, ATP5MC1, BAX, BPGM, ESRRA, GADD45A, H1-10, H4C11, IDH2, LDHC, NDUFA1, NDUFA3, NDUFB1, NDUFB9, NDUFS6, NFKB1, POLR1D, SLC25A4, STAT3, TIMM8B, TOMM22, TOMM40, TOMM40L, TOMM5, TP53BP1, UCP2
Column: jciinsight-7-159566-s208.xlsx-T_cells-Unnamed_21
Caption: Supplemental table 5

Genes (14): ATP5F1B, ATP5F1E, ATP5MC1, ATP5ME, ATP5MF, ATP5MGL, COX6B1, COX7A1, COX8A, NDUFA1, NDUFA3, NDUFB1, NDUFB9, NDUFS6
Column: jciinsight-7-159566-s208.xlsx-T_cells-Unnamed_25
Caption: Supplemental table 5

Genes (11): AKT3, CEBPB, IL6, JAK3, MAP2K1, MAP2K2, NFKB1, SOCS2, SOCS3, STAT1, STAT3
Column: jciinsight-7-159566-s208.xlsx-T_cells-Unnamed_29
Caption: Supplemental table 5

Genes (18): AKT3, BTLA, EOMES, FOXP1, IFNG, IL6, JAK3, LAG3, NFATC1, PPP2CB, PPP2R1B, PPP2R5C, PPP2R5D, STAT1, STAT3, TGFB1, TGFBR1, TNFRSF14
Column: jciinsight-7-159566-s208.xlsx-T_cells-Unnamed_37
Caption: Supplemental table 5

Genes (11): AKT3, AP1M1, AP1S2, B2M, CD3E, CD8B, LCK, PPP2CB, PPP2R1B, PPP2R5C, PPP2R5D
Column: jciinsight-7-159566-s208.xlsx-T_cells-Unnamed_41
Caption: Supplemental table 5

Genes (11): CCL20, CCR6, IFNG, IL6, IRAK4, JAK3, NFATC1, NFKB1, PTGER2, SOCS3, STAT3
Column: jciinsight-7-159566-s208.xlsx-T_cells-Unnamed_45
Caption: Supplemental table 5

Genes (31): AKT3, ATF4, BAMBI, CDC42, CEBPB, FTL, GNAI2, IRAK4, ITGA5, MAP2K1, MAP2K2, MAP2K7, MAPK11, MYL12B, MYLK, NCF1, NFKB1, PGF, PRKACB, PRKD3, PTEN, RAC2, RAC3, RHOF, RHOG, RHOQ, RPS6KB2, STAT3, TGFB1, TGFBR1, TRADD
Column: jciinsight-7-159566-s208.xlsx-T_cells-Unnamed_49
Caption: Supplemental table 5

Genes (17): CD3E, CD4, CXCR3, CXCR6, GFI1, IFNG, IL6, IRF1, JAK3, NFATC1, NFKB1, NOTCH2, SOCS3, STAT1, STAT3, TGFB1, TGFBR1
Column: jciinsight-7-159566-s208.xlsx-T_cells-Unnamed_53
Caption: Supplemental table 5

Genes (5): IL6, MAPK11, SOCS3, STAT1, STAT3
Column: jciinsight-7-159566-s208.xlsx-T_cells-Unnamed_57
Caption: Supplemental table 5

Genes (13): CD3E, CD4, CXCR3, IFNG, IL6, IRF1, JAK3, NFATC1, NFKB1, NOTCH2, SOCS3, STAT1, STAT3
Column: jciinsight-7-159566-s208.xlsx-T_cells-Unnamed_61
Caption: Supplemental table 5

Genes (6): B2M, CD74, IFNG, PSMB9, TAP2, TAPBP
Column: jciinsight-7-159566-s208.xlsx-T_cells-Unnamed_65
Caption: Supplemental table 5

Genes (26): AKT3, ATF4, B2M, CASP9, CD3E, CDC42, CHP1, GADD45A, GNAI2, IL6, MAP2K1, MAP2K2, MAP2K7, MSN, PPP2CB, PPP2R1B, PPP2R5C, PPP2R5D, RAC2, RAC3, RHOF, RHOG, RHOQ, RPS6KB2, SELPLG, STAT3
Column: jciinsight-7-159566-s208.xlsx-T_cells-Unnamed_69
Caption: Supplemental table 5

Genes (15): AKT3, CD4, CDC42, GNAI2, GNG2, GNG7, MAP2K1, MAP2K2, MYL12B, PRKD3, RAC2, RAC3, RHOF, RHOG, RHOQ
Column: jciinsight-7-159566-s208.xlsx-T_cells-Unnamed_73
Caption: Supplemental table 5

Genes (5): CEBPB, IL6, MAPK11, NFKB1, NFKBIZ
Column: jciinsight-7-159566-s208.xlsx-T_cells-Unnamed_77
Caption: Supplemental table 5

Genes (32): EIF2S1, EIF4G3, PPP1CC, RPL10, RPL10A, RPL11, RPL13, RPL13A, RPL14, RPL15, RPL18A, RPL19, RPL21, RPL23A, RPL3, RPL39, RPL5, RPL6, RPL7, RPL8, RPLP0, RPS14, RPS17, RPS18, RPS19, RPS2, RPS3, RPS3A, RPS4X, RPS4Y1, RPS5, RPS6
Column: jciinsight-7-159566-s208.xlsx-NK_cells-Unnamed_5
Caption: Supplemental table 5

Genes (25): ATG2A, ATP5F1E, FOXO4, GABARAP, H1-10, IDH2, MT-ND3, NDUFA11, NDUFA3, NDUFV1, NDUFV2, PFKM, RRP9, SDHA, SLC25A5, SOD1, SP1, STK11, TOMM20, TOMM5, TP53, TUBA1B, TUBA1C, TUBA4A, UCP2
Column: jciinsight-7-159566-s208.xlsx-NK_cells-Unnamed_9; jciinsight-7-159566-s209.xlsx-Fibroblast_6_7-Unnamed_161
Caption: Supplemental table 5

Genes (21): CALM3, CAMK2D, CEBPB, CEBPD, CHP1, CREB3, CSF2, CSNK1A1, CTNNB1, FZD6, IL17RA, IL6ST, IRAK2, NFKBIE, PPP3CA, PRKCH, RHOA, TCF4, TGFB1, TNFRSF1A, TNFSF11
Column: jciinsight-7-159566-s208.xlsx-NK_cells-Unnamed_13
Caption: Supplemental table 5

Genes (18): DNAJC7, HSPA1L, HSPE1, MDM2, PSMA1, PSMA4, PSMD10, PSMD11, PSMD3, PSMD9, PSME2, UBE2E3, UBE2J1, UBE2K, UBE2N, UBE2Q1, UBE2S, UBR1
Column: jciinsight-7-159566-s208.xlsx-NK_cells-Unnamed_17
Caption: Supplemental table 5

Genes (22): CALM3, CEBPB, CREB3, CTNNB1, DVL3, FOXO4, FTH1, FTL, FZD6, IL17RA, IRAK2, MYL12B, NCF1, NFKBIE, PRKCH, RHOA, RND3, SDHA, SMAD7, SP1, TCF4, TGFB1
Column: jciinsight-7-159566-s208.xlsx-NK_cells-Unnamed_21
Caption: Supplemental table 5

Genes (9): ATP5F1E, COX8A, MT-CO2, MT-ND3, NDUFA11, NDUFA3, NDUFV1, NDUFV2, SDHA
Column: jciinsight-7-159566-s208.xlsx-NK_cells-Unnamed_25
Caption: Supplemental table 5

Genes (17): CALM3, CBX8, CDC27, CEBPB, CHP1, EP400, FOXO4, HBP1, HIPK2, MDM2, PPP2R1A, PPP3CA, PTPA, RPS6KA4, SMAD7, TGFB1, TP53
Column: jciinsight-7-159566-s208.xlsx-NK_cells-Unnamed_33
Caption: Supplemental table 5

Genes (62): A2M, AGTR1, BAX, CCL2, CCL21, COL10A1, COL12A1, COL15A1, COL16A1, COL18A1, COL1A1, COL1A2, COL23A1, COL25A1, COL3A1, COL4A1, COL4A2, COL4A5, COL4A6, COL5A1, COL5A2, COL6A1, COL6A2, COL6A3, COL7A1, CSF1, ECE1, EDN1, FAS, FN1, ICAM1, IFNAR2, IGFBP4, IGFBP5, IL1R1, KLF6, LY96, MMP2, MYH11, MYH9, MYL3, MYL4, NFKB2, NGFR, PDGFA, PDGFRB, RELA, SERPINE1, SMAD2, SMAD4, STAT1, TGFB1, TGFB2, TGFB3, TGFBR2, TIMP1, TIMP2, TNF, TNFRSF11B, TNFRSF1A, TNFRSF1B, VEGFA
Column: jciinsight-7-159566-s208.xlsx-Pericytes-Unnamed_5
Caption: Supplemental table 5

Genes (77): ACLY, AGTRAP, AKT1, APEX1, APP, ATG4B, ATP5F1A, ATP5F1E, ATP5PB, BAX, CLOCK, COXFA4, COXFA4L2, CPS1, CPT1C, CYC1, DOT1L, DUSP6, E2F1, EPO, ESRRA, FOXO3, FOXO4, G6PD, GABARAP, GABARAPL2, GADD45B, GLUD1, H1-10, H4C11, KAT2A, LDHB, LDHD, MAP1LC3A, MAPK3, NDRG1, NDUFA1, NDUFA11, NDUFA12, NDUFA13, NDUFA3, NDUFB1, NDUFB2, NDUFB3, NDUFB7, NDUFB8, NDUFS2, NDUFS4, NDUFS6, NDUFS7, NDUFS8, NDUFV2, NFKB2, NR1H2, NR1H3, PCK2, PFKM, POLR2F, PPIF, PRKAA1, RARB, RELA, SF3A1, SLC25A4, SOD1, SP1, SREBF1, TIMM13, TIMM17B, TIMM44, TIMM8B, TNF, TP53, TP73, TRIM28, UQCRC2, VDAC2
Column: jciinsight-7-159566-s208.xlsx-Pericytes-Unnamed_9
Caption: Supplemental table 5

Genes (97): ADCY1, ADCY3, ADCY4, AKAP1, AKAP10, AKAP11, ANAPC2, APEX1, ATF4, BRAF, CAMK2D, CDKN3, CHUK, CNGA1, CREB3L4, CREBBP, CREM, CTNNB1, DUSP10, DUSP4, DUSP5, DUSP6, ELK1, FLNB, GNA13, GNAI2, GNB1, GNB2, GNB4, GNG10, GNG5, H1-10, ITPR2, KDELR2, KDELR3, LIPE, MAP2K1, MAP2K2, MAP3K1, MAPK3, MYL12A, MYL3, MYL4, NFATC2, NFATC3, NFATC4, NFKB2, NFKBID, NFKBIE, NGFR, PALM2AKAP2, PDE10A, PDE11A, PDE1C, PDE6A, PDE8A, PGP, PHKG1, PLCB2, PLCD3, PLCL2, PPP1CA, PPP1R12A, PPP1R14B, PPP3CA, PPP3CB, PRKACB, PRKAG2, PRKCH, PRKCZ, PTEN, PTPN1, PTPN12, PTPN18, PTPN23, PTPN6, PTPRC, PTPRE, PTPRK, PXN, RELA, ROCK1, SFN, SIRPA, SMAD4, SMPDL3A, TGFB1, TGFB2, TGFB3, TGFBR2, TNS2, UBASH3B, VASP, YWHAE, YWHAG, YWHAH, YWHAZ
Column: jciinsight-7-159566-s208.xlsx-Pericytes-Unnamed_13
Caption: Supplemental table 5

Genes (62): AKT1, ATF4, ATF5, EIF1, EIF2A, EIF2AK4, EIF2B3, EIF3C, EIF3D, EIF3F, EIF3H, EIF3I, EIF3J, EIF3L, EIF3M, EIF4A2, EIF4A3, EIF4G3, FAU, HRAS, MAP2K1, MAP2K2, MAPK3, PPP1CA, PTBP1, RAP2A, RPL10A, RPL11, RPL13A, RPL14, RPL15, RPL18, RPL19, RPL21, RPL22L1, RPL23A, RPL24, RPL26, RPL28, RPL3, RPL36, RPL39, RPL4, RPL5, RPL6, RPL7, RPL8, RPS14, RPS17, RPS18, RPS19, RPS25, RPS3A, RPS5, RPS6, RPS7, RRAS, SHC1, SREBF1, VEGFA, WARS1, XIAP
Column: jciinsight-7-159566-s208.xlsx-Pericytes-Unnamed_17
Caption: Supplemental table 5

Genes (20): BAX, BBC3, BCL2L1, BID, CASP2, CDKN2A, CHUK, CREBBP, CYCS, FAS, IKBKE, NFKB2, NGFR, PRKACB, PRKAG2, TNF, TNFRSF11B, TNFRSF1A, TNFRSF1B, TP53
Column: jciinsight-7-159566-s208.xlsx-Pericytes-Unnamed_21
Caption: Supplemental table 5

Genes (17): BAX, IFI35, IFI6, IFIT3, IFITM1, IFITM2, IFITM3, IFNAR2, IRF9, ISG15, MX1, OAS1, PSMB8, RELA, SOCS1, STAT1, STAT2
Column: jciinsight-7-159566-s208.xlsx-Pericytes-Unnamed_25
Caption: Supplemental table 5

Genes (67): AMFR, ANAPC2, BIRC3, BTRC, DNAJB1, DNAJB12, DNAJB14, DNAJB9, DNAJC12, DNAJC14, DNAJC25, DNAJC27, DNAJC30, DNAJC4, DNAJC5, DNAJC6, ELOB, FZR1, HLA-A, HLA-B, HLA-E, HLA-F, HSCB, HSPA12A, HSPA8, HSPB6, PSMA6, PSMB1, PSMB10, PSMB3, PSMB8, PSMB9, PSMC4, PSMD1, PSMD13, PSMD4, PSMD5, PSME2, RBX1, TAP2, UBA1, UBD, UBE2A, UBE2E1, UBE2E3, UBE2F, UBE2I, UBE2K, UBE2L6, UBE2M, UBE2Q1, UBE2Q2, UBE2S, UBE2T, UBE2Z, UBR1, USP11, USP15, USP22, USP32, USP35, USP36, USP37, USP49, USP5, VHL, XIAP
Column: jciinsight-7-159566-s208.xlsx-Pericytes-Unnamed_29
Caption: Supplemental table 5

Genes (55): AKT1, AKT1S1, DDIT4, DGKZ, EIF3C, EIF3D, EIF3F, EIF3H, EIF3I, EIF3J, EIF3L, EIF3M, EIF4A2, EIF4A3, EIF4EBP1, EIF4G3, FAU, FKBP1A, HRAS, MAPK3, PLD1, PLD3, PPM1L, PPP2CB, PPP2R2B, PPP2R3B, PPP2R5B, PRKAA1, PRKAG2, PRKCH, PRKCZ, PRR5, PTPA, RAP2A, RHOBTB2, RHOC, RHOF, RHOG, RHOJ, RHOU, RICTOR, RPS14, RPS17, RPS18, RPS19, RPS25, RPS3A, RPS5, RPS6, RPS6KA3, RPS6KA4, RPS6KB2, RPS7, RRAS, VEGFA
Column: jciinsight-7-159566-s208.xlsx-Pericytes-Unnamed_33
Caption: Supplemental table 5

Genes (40): AKT1, ATF4, ATF5, C3, CAMK2D, CD79A, CD79B, CD81, CHUK, ELK1, FOXO3, FYN, HRAS, IKBKE, ITPR2, LYN, MAP2K1, MAP2K2, MAPK3, NFATC2, NFATC3, NFATC4, NFKB2, NFKBID, NFKBIE, PLCB2, PLCD3, PLCL2, PLEKHA1, PLEKHA2, PLEKHA4, PPP3CA, PPP3CB, PRKCZ, PTEN, PTPRC, RAP2A, RELA, RRAS, VAV3
Column: jciinsight-7-159566-s208.xlsx-Pericytes-Unnamed_37
Caption: Supplemental table 5

Genes (67): ACVR2B, AKT1, ANAPC2, ASXL1, BRAF, CAPN1, CAPNS1, CAT, CCNB2, CDKN2A, CEBPB, CHUK, CREBBP, E2F1, EIF4EBP1, ETS1, ETS2, FOXO3, FOXO4, FZR1, GADD45B, HIPK2, HRAS, IKBKE, ING1, ITPR2, MAP2K1, MAP2K2, MAP2K3, MAPK3, MCU, NFATC2, NFATC3, NFATC4, NFKB2, PCGF2, PHF19, PML, PPM1L, PPP1CA, PPP2CB, PPP2R2B, PPP2R3B, PPP2R5B, PPP3CA, PPP3CB, PRKCZ, PTEN, PTPA, RAP2A, RASSF5, RB1, RING1, RPS6KA4, RRAS, SERPINE1, SMAD2, SMAD4, STING1, TGFB1, TGFB2, TGFB3, TGFBR2, TP53, VHL, YPEL3, ZFP36L1
Column: jciinsight-7-159566-s208.xlsx-Pericytes-Unnamed_41
Caption: Supplemental table 5

Genes (25): AKT1, ATF4, CREB3L4, CREBBP, ELK4, FOXO3, GNA12, GNA13, HRAS, IL6ST, MAP3K3, MEF2B, RAP2A, RPS6KA3, RPS6KA4, RPS6KB2, RRAS, SFN, SGK1, SH2D2A, SRC, YWHAE, YWHAG, YWHAH, YWHAZ
Column: jciinsight-7-159566-s208.xlsx-Pericytes-Unnamed_45
Caption: Supplemental table 5

Genes (49): AKT1, APBB1IP, ATF4, BCL2A1, BCL2L1, CAMK2D, CD79A, CD79B, CFL1, CHUK, CREB3L4, CREBBP, EGR1, ELK1, ETS1, HRAS, IKBKE, INPP5K, LYN, MAP2K1, MAP2K2, MAP2K3, MAP3K1, MAP3K11, MAP3K12, MAP3K3, MAPK13, MAPK3, NFATC2, NFATC3, NFATC4, NFKB2, NFKBID, NFKBIE, PAG1, POU2F2, PPP3CA, PPP3CB, PTEN, PTPN6, PTPRC, RAP2A, RASSF5, RELA, RPS6KB2, RRAS, SHC1, SYNJ1, VAV3
Column: jciinsight-7-159566-s208.xlsx-Pericytes-Unnamed_49
Caption: Supplemental table 5

Genes (84): ACVR2B, AGTR1, AKT1, ATF4, BRAF, BRD4, CCL2, CCL3, CEBPB, CHUK, CNR1, COL10A1, COL18A1, COL1A1, COL1A2, COL3A1, CREB3L4, CREBBP, CTNNB1, EDN1, ELK1, FOXO4, FZD9, GNAI2, HRAS, ICAM1, IKBKE, IL1R1, IRAK1, IRAK4, ITGA1, ITGA3, ITGA5, ITGAV, MAP2K1, MAP2K2, MAP2K3, MAPK13, MAPK3, MYL12A, MYL3, MYL4, NFKB2, NFKBID, NFKBIE, NGFR, PDGFA, PDGFRB, PRKACB, PRKAG2, PRKCH, PRKCZ, PTEN, RAP2A, RELA, RHOBTB2, RHOC, RHOF, RHOG, RHOJ, RHOU, ROCK1, RPS6KB2, RRAS, SERPINE1, SMAD2, SMAD4, SNAI1, SP1, TGFB1, TGFB2, TGFB3, TGFBR2, TIMP1, TNF, TNFRSF11B, TNFRSF1A, TNFRSF1B, TRADD, VEGFA, WNT6, WNT7B, YAP1, ZNF875
Column: jciinsight-7-159566-s208.xlsx-Pericytes-Unnamed_53
Caption: Supplemental table 5

Genes (32): ATP5F1A, ATP5F1E, ATP5ME, ATP5MF, ATP5PB, ATP5PO, COX4I1, COX5A, COX6B1, COX6B2, COXFA4, CYC1, CYCS, DMAC2L, NDUFA1, NDUFA11, NDUFA12, NDUFA13, NDUFA3, NDUFB1, NDUFB2, NDUFB3, NDUFB7, NDUFB8, NDUFS2, NDUFS4, NDUFS6, NDUFS7, NDUFS8, NDUFV2, UQCRC2, UQCRQ
Column: jciinsight-7-159566-s208.xlsx-Pericytes-Unnamed_57
Caption: Supplemental table 5

Genes (28): ACTG1, ARHGDIB, BID, BIRC3, CASP2, CHUK, CYCS, FAS, IKBKE, NFKB2, NFKBID, NFKBIE, PARP11, PARP14, PARP15, PARP8, PARP9, RELA, ROCK1, TANK, TIPARP, TNF, TNFRSF1A, TNFRSF1B, TNFRSF21, TNFSF10, TRADD, XIAP
Column: jciinsight-7-159566-s208.xlsx-Pericytes-Unnamed_61
Caption: Supplemental table 5

Genes (27): CHUK, ELK1, FYN, HRAS, IKBKE, MAP2K1, MAP2K2, MAP3K1, MAPK3, NFATC2, NFATC3, NFATC4, NFKB2, NFKBID, NFKBIE, PPP3CA, PPP3CB, RAP2A, RELA, RRAS, SMAD2, SMAD4, TGFB1, TGFB2, TGFB3, TGFBR2, VAV3
Column: jciinsight-7-159566-s208.xlsx-Pericytes-Unnamed_65
Caption: Supplemental table 5

Genes (27): ACTG1, ACTR2, ACTR3, AKT1, ARF6, ARPC1A, ARPC4, ARPC5L, DGKB, FYN, LCP2, LYN, MAPK3, NCK2, PIP5K1A, PLD1, PLD3, PRKCH, PRKCZ, PTEN, PXN, RAB11A, RAB11B, RPS6KB2, SRC, VASP, VAV3
Column: jciinsight-7-159566-s208.xlsx-Pericytes-Unnamed_69
Caption: Supplemental table 5

Genes (42): APP, ATP5F1A, ATP5F1E, ATP5ME, ATP5MF, ATP5PB, ATP5PO, BACE1, CAT, COX4I1, COX5A, COX6B1, COX6B2, COXFA4, COXFA4L2, CPT1C, CYB5R3, CYC1, CYCS, DMAC2L, GPX7, NCSTN, NDUFA1, NDUFA11, NDUFA12, NDUFA13, NDUFA3, NDUFB1, NDUFB2, NDUFB3, NDUFB7, NDUFB8, NDUFS2, NDUFS4, NDUFS6, NDUFS7, NDUFS8, NDUFV2, PSENEN, UQCRC2, UQCRQ, VDAC2
Column: jciinsight-7-159566-s208.xlsx-Pericytes-Unnamed_73
Caption: Supplemental table 5

Genes (41): ADCY1, ADCY3, ADCY4, AKT1, ARHGEF11, BCAR1, CXCR4, EGR1, ELK1, GNA12, GNA13, GNA14, GNAI2, GNB1, GNB2, GNB4, GNG10, GNG5, HRAS, ITPR2, LYN, MAP2K1, MAP2K2, MAPK3, MYL12A, MYL3, MYL4, PLCB2, PRKCH, PRKCZ, PXN, RAP2A, RHOBTB2, RHOC, RHOF, RHOG, RHOJ, RHOU, ROCK1, RRAS, SRC
Column: jciinsight-7-159566-s208.xlsx-Pericytes-Unnamed_77
Caption: Supplemental table 5

Genes (17): BID, BIRC3, CASP2, CHUK, CYCS, IKBKE, MADD, MAP3K1, NFKB2, NFKBID, NFKBIE, RELA, TANK, TNF, TNFRSF1A, TRADD, XIAP
Column: jciinsight-7-159566-s208.xlsx-Pericytes-Unnamed_81
Caption: Supplemental table 5

Genes (26): ADCY1, ADCY3, ADCY4, CHUK, GNA12, GNA13, GNA14, GNAI2, GNB1, GNB2, GNB4, GNG10, GNG5, IKBKE, IL1R1, IRAK1, IRAK4, MAP2K3, MAP3K1, MAPK13, NFKB2, NFKBID, NFKBIE, PRKACB, PRKAG2, RELA
Column: jciinsight-7-159566-s208.xlsx-Pericytes-Unnamed_85
Caption: Supplemental table 5

Genes (32): A2M, AKT1, CEBPB, CHUK, COL1A1, CSNK2A1, CSNK2B, ELK1, HRAS, IKBKE, IL1R1, IL6ST, MAP2K1, MAP2K2, MAP2K3, MAPK13, MAPK3, NFKB2, NFKBID, NFKBIE, NGFR, RAP2A, RELA, RRAS, SHC1, SOCS1, SRF, TNF, TNFRSF11B, TNFRSF1A, TNFRSF1B, VEGFA
Column: jciinsight-7-159566-s208.xlsx-Pericytes-Unnamed_89
Caption: Supplemental table 5

Genes (30): ABL2, DDR2, DYRK3, EPHA2, EPHA3, EPHB2, EPHB4, FGFR3, FLT3LG, FRK, FYN, JAK3, LMTK3, LYN, MAP2K1, MAP2K3, MAP3K11, NFKB2, NTRK2, PDGFRB, PEAK1, PRKCZ, RELA, SRC, STAT1, TIE1, TNK1, TNK2, TWF1, TYRO3
Column: jciinsight-7-159566-s208.xlsx-Pericytes-Unnamed_93
Caption: Supplemental table 5

Genes (17): BCL2L1, BID, CHUK, CYCS, IKBKE, MAP2K1, MAP2K2, MAP2K3, MAP3K1, MAP3K11, MAP3K12, MAP3K3, NFKB2, NFKBID, NFKBIE, RELA, SIVA1
Column: jciinsight-7-159566-s208.xlsx-Pericytes-Unnamed_97
Caption: Supplemental table 5

Genes (45): AKT1, BAX, BCL2L1, BRAF, CCND3, CHUK, CSTB, EIF4EBP1, GNA12, GNA13, GNAI2, GNB1, GNB2, GNB4, GNG10, GNG5, HRAS, ICAM1, IKBKE, IRAK1, IRAK4, ITGAV, LASP1, MAP2K1, MAP2K2, MAPK3, MMP2, PLCB2, PLD1, PLD3, PRKCH, PRKCZ, RAP2A, RELA, RHOBTB2, RHOC, RHOF, RHOG, RHOJ, RHOU, ROCK1, RRAS, SRC, VASP, VEGFA
Column: jciinsight-7-159566-s208.xlsx-Pericytes-Unnamed_101; jciinsight-7-159566-s208.xlsx-Pericytes-Unnamed_109
Caption: Supplemental table 5

Genes (31): AKT1, CNOT11, EXOSC6, EXOSC7, MAPK13, MAPK3, NGFR, PABPN1, PPM1L, PPP2CB, PPP2R2B, PPP2R3B, PPP2R5B, PRKACB, PRKAG2, PSME2, PSME3, PTPA, SFN, TNF, TNFRSF11B, TNFRSF1A, TNFRSF1B, TNFSF10, TNFSF13B, YWHAE, YWHAG, YWHAH, YWHAZ, ZFP36L1, ZNF331
Column: jciinsight-7-159566-s208.xlsx-Pericytes-Unnamed_105
Caption: Supplemental table 5

Genes (63): AKT1, APC, ATF4, CAMK2D, CCL2, CEBPB, CHUK, CREB3L4, CREBBP, CSF1, CTNNB1, DAAM1, DKK3, FN1, FZD9, HRAS, ICAM1, IKBKE, IL17RC, IL1R1, IL32, IL6ST, IL7, IRAK1, IRAK4, LTBR, MAP2K1, MAP2K2, MAP2K3, MAPK3, MIF, NFATC2, NFATC3, NFATC4, NFKBID, NFKBIE, NGFR, PDGFA, PLCB2, PLCD3, PLCL2, PPP3CA, PPP3CB, PRKCH, PRKCZ, RAP2A, RELA, ROCK1, RRAS, SOCS1, SRC, TGFB1, TLR5, TNF, TNFRSF11B, TNFRSF1A, TNFRSF1B, TNFSF13B, TRADD, VEGFA, WIF1, WNT6, WNT7B
Column: jciinsight-7-159566-s208.xlsx-Pericytes-Unnamed_113
Caption: Supplemental table 5

Genes (13): CHUK, ELK1, IKBKE, MAP3K1, MAPK13, NFATC2, NFATC3, NFATC4, NFKB2, NFKBID, NFKBIE, RELA, TNFSF13B
Column: jciinsight-7-159566-s208.xlsx-Pericytes-Unnamed_117
Caption: Supplemental table 5

Genes (26): AKT1, E2F1, ETS1, ETS2, HDAC10, HDAC5, HDAC7, HDAC9, HRAS, MAP2K1, MAP2K2, MAPK3, POT1, PPM1L, PPP2CB, PPP2R2B, PPP2R3B, PPP2R5B, PTPA, RAP2A, RB1, RRAS, SHC1, SP1, TP53, TPP1
Column: jciinsight-7-159566-s208.xlsx-Pericytes-Unnamed_121
Caption: Supplemental table 5

Genes (39): AKT1, AZI2, BMP4, BRAF, BTRC, CHUK, CREBBP, CSNK2A1, CSNK2B, FGFR3, HRAS, IGF2R, IL1R1, IRAK1, IRAK4, LTBR, MAP3K1, MAP3K3, NFKB2, NFKBID, NFKBIE, NGFR, NTRK2, PDGFRB, PRKACB, PRKCZ, RAP2A, RELA, RRAS, TANK, TGFBR2, TLR5, TNF, TNFRSF11B, TNFRSF1A, TNFRSF1B, TNFSF13B, TNIP1, TRADD
Column: jciinsight-7-159566-s208.xlsx-Pericytes-Unnamed_125
Caption: Supplemental table 5

Paper: PMC9536259 (part 2 of 4)
